Paper: PMC5025555 (part 20 of 25)
Source: Rummagene, which extracts columns of genes from supplementary tables. Genes are given as human symbols even where the study used another organism, and not in the table's order.

Column: 12864_2016_3077_MOESM2_ESM.xlsx-Sheet_S5-Unnamed_123
Genes (767): ABT1, ADAM8, ADNP, ADNP2, AEBP1, AFF1, AFF4, AHRR, AKNA, AKT1, ALK, ALX3, ALX4, ANKRD42, APBB1, APBB2, APEX1, ARHGEF2, ARID3A, ARID5A, ARID5B, ARX, ASCL2, ASH1L, ASPSCR1, ATF1, ATF3, ATF7IP, ATG7, ATMIN, BACH1, BACH2, BARHL1, BARHL2, BARX1, BATF3, BAZ1B, BAZ2A, BCL11B, BCL3, BCL6, BCLAF1, BCOR, BEX1, BHLHA9, BHLHE40, BHLHE41, BMAL1, BMAL2, BMPR1A, BNC1, BPTF, BRD3, BRD7, BRF1, BSX, BTAF1, BTG2, BTRC, CASZ1, CAVIN1, CBX5, CC2D1B, CCND1, CCND2, CCND3, CD19, CD34, CDCA4, CDCA7L, CDK5, CDK9, CDKN2A, CDYL, CEBPA, CEBPB, CEBPD, CERS2, CERS4, CFLAR, CHD4, CITED2, CLOCK, CLU, CMIP, CNOT7, CNOT8, CREB3, CREB3L1, CREB5, CREBBP, CREBRF, CREG1, CREM, CRTC1, CRTC3, CRY1, CSNK2A2, CSRNP1, CTBP1, CTDP1, CTNNB1, CTNNBIP1, CUX1, CYLD, DAB2IP, DAP, DBP, DBX1, DDX3X, DEAF1, DEDD2, DGKQ, DHX9, DIDO1, DLX2, DLX4, DLX5, DMRTA1, DMRTA2, DPF1, DROSHA, DYNC2I1, DYRK2, E2F3, E2F8, EBF1, EBF3, EDEM2, EEF1A1, EGR1, EGR3, EGR4, ELF1, ELF2, ELF3, ELF4, ELK3, ELK4, ELOA, ELOB, EN1, EN2, ENC1, ENO1, EOMES, EP300, EPAS1, ERCC4, ESRRA, ESRRB, ETHE1, ETS2, ETV2, ETV4, ETV5, ETV6, ETV7, EVX1, EZH2, FBXW7, FIZ1, FLNA, FOS, FOSB, FOSL1, FOSL2, FOXB1, FOXC1, FOXD1, FOXD2, FOXD3, FOXE1, FOXF1, FOXF2, FOXJ1, FOXJ2, FOXJ3, FOXK1, FOXK2, FOXL1, FOXL2, FOXN2, FOXO1, FOXO3, FOXO4, FOXO6, FOXP1, FOXP4, FOXQ1, FOXS1, FZD2, GAS6, GAS7, GATA2, GATA3, GATA6, GATAD2A, GATAD2B, GBX2, GFI1, GFI1B, GLI1, GLI2, GLI3, GLI4, GLIS2, GLIS3, GMEB1, GPBP1, GPX3, GRHL1, GSK3B, GSX1, GTF2A1, GTF2H1, GTF2H5, GTF2IRD1, GTF3C1, HAND2, HCFC1, HDAC5, HDAC7, HDAC9, HES1, HES2, HES3, HES4, HES5, HES6, HEY1, HHEX, HIC1, HIF3A, HIPK2, HIVEP1, HIVEP2, HIVEP3, HLX, HMG20A, HMGA1, HMGA2, HMGB1, HMOX1, HMX1, HNRNPD, HOXA1, HOXA13, HOXA4, HOXA7, HOXB1, HOXB2, HOXB4, HOXB7, HOXC4, HOXC9, HOXD1, HOXD8, HR, HRAS, HSF1, HSF2, HTT, ID1, ID2, ID3, IKBKB, IL1B, IL6, IRAG1, IRAK3, IRF1, IRF2, IRF7, IRF9, IRX2, IRX3, IRX4, IRX5, ISL1, ISL2, IVNS1ABP, IWS1, JAZF1, JUN, JUNB, JUND, JUP, KAT2B, KAT5, KAT6A, KAT6B, KAT8, KCTD1, KCTD15, KDM1A, KDM3A, KDM5B, KIF7, KIRREL1, KLF10, KLF11, KLF12, KLF13, KLF14, KLF15, KLF16, KLF17, KLF2, KLF4, KLF6, KLF7, KLF9, KRAS, LBX1, LBX2, LCOR, LDB1, LHX1, LHX2, LHX3, LHX4, LHX6, LIF, LITAF, LMO4, LMX1B, LRP8, LZTFL1, LZTS1, MACROH2A1, MAD2L2, MAF, MAFA, MAFF, MAFG, MAFK, MALT1, MAMSTR, MAP3K10, MAPK1, MAPK11, MAPK7, MAPK8, MAPK9, MAVS, MAX, MAZ, MDFI, MED13, MED14, MED24, MED27, MEF2C, MEF2D, MEIS1, MEIS2, MEIS3, METTL21A, MGA, MLX, MMP14, MNT, MNX1, MRPL36, MRTFA, MRTFB, MSL3, MSRB2, MSX1, MTA1, MTA3, MTDH, MXI1, MYB, MYBBP1A, MYBL2, MYC, MYNN, NAB1, NAB2, NACC2, NANOG, NCOA1, NCOA6, NEUROG1, NF1, NFAT5, NFATC1, NFATC2, NFATC3, NFATC4, NFE2L1, NFE2L3, NFIA, NFIB, NFIC, NFIL3, NFIX, NFKB1, NFKB2, NFKBIA, NFKBID, NFKBIE, NFYC, NHLH2, NKX1-1, NKX2-2, NKX2-3, NKX3-1, NKX3-2, NKX6-2, NLRC5, NOCT, NOD2, NOTCH1, NOTCH2, NPAS1, NPAS2, NR1D1, NR2C1, NR2F1, NR2F2, NR2F6, NR3C1, NR3C2, NR4A1, NR4A2, NR4A3, NR6A1, NRF1, NTHL1, NTRK1, OCA2, ONECUT1, ONECUT2, ONECUT3, ORAI1, ORAI3, ORC6, OSR1, PARP1, PATZ1, PAX2, PAX3, PAX5, PAX6, PAX8, PBX3, PDGFC, PEG3, PER1, PER2, PFDN1, PHC2, PHF20, PHOX2A, PHOX2B, PHTF1, PHTF2, PIAS1, PIAS4, PIM1, PKNOX1, PKNOX2, PLPP3, PMF1, POGZ, POLR1G, POLR2A, POLR2B, POLR2I, POU2F2, POU3F1, POU3F2, POU3F3, POU4F1, POU6F1, PPARA, PRCC, PRDM1, PRDM16, PRDM2, PRKAA1, PRKCA, PRKCD, PRKCE, PRKD1, PRKD2, PRMT2, PRNP, PROX1, PRRX2, PSIP1, PSMA6, PSMA7, PSMD9, PTCH1, PTEN, PTF1A, PTGIS, PTHLH, PTTG1, PTTG1IP, PUF60, RARA, RARG, RAX, RAX2, RB1CC1, RBBP8, RBCK1, RBFOX2, RBPJ, RCAN1, RCOR1, RCOR2, REL, RELA, RELB, RELT, RERE, REST, REXO4, RFX1, RFX3, RFX4, RGCC, RIPK1, RIPK2, RIPK4, RNF10, RNF19A, RNF4, RORA, RPS6KA1, RPS6KA4, RPS6KA5, RPTOR, RREB1, RUNX1T1, RUNX3, RXRA, SALL1, SALL2, SALL3, SATB2, SCAND1, SCARF1, SCMH1, SDCBP, SETD6, SF1, SFRP5, SGK1, SIAH1, SIGIRR, SIK1, SIM1, SIM2, SIN3A, SIRT6, SIX1, SIX2, SIX3, SIX4, SIX5, SKI, SKOR1, SLC2A4RG, SMAD1, SMAD2, SMAD6, SMAD7, SMAD9, SMARCA4, SNAI1, SNAI2, SNAPC2, SND1, SOX1, SOX11, SOX12, SOX13, SOX15, SOX17, SOX21, SOX30, SOX4, SOX9, SP1, SP100, SP2, SPEN, SPHK1, SRCAP, SREBF1, SREBF2, SRF, STAT5B, STK4, SUB1, SUMO1, SUPT3H, SUPT4H1, TAB1, TACC1, TACC3, TADA2A, TADA2B, TAF4, TAF6L, TAL1, TBK1, TBL1X, TBPL1, TBR1, TBX1, TBX18, TBX2, TBX20, TBX3, TBX4, TBX6, TCF15, TCF20, TCF25, TCF3, TCF4, TCF7L1, TCF7L2, TCFL5, TEAD1, TEAD2, TEAD3, TEAD4, TEF, TFAP2E, TFAP4, TFCP2L1, TFDP1, TFE3, TFEB, TGIF1, THBS1, TICAM1, TLE1, TLE4, TLR9, TLX3, TNFAIP3, TNFSF18, TONSL, TRAF1, TRAF2, TRAF3, TRAF5, TRAF6, TRERF1, TRIB1, TRIB2, TRIM25, TRIM31, TRIM32, TRIM62, TRIM8, TRPS1, TSC22D1, TSC22D2, TSC22D3, TSC22D4, TSHZ1, TSHZ3, TULP4, TUT4, TWIST2, TXN, UBB, UBC, UBE2I, UBE2V1, UBP1, UBR5, UBTF, UNCX, URI1, USF1, USF2, USP7, UTF1, VAV1, VAX1, VDR, VEGFA, VEZF1, WNT1, WNT2, WNT3A, WNT5A, WWTR1, XBP1, XPC, YAF2, YBX1, YEATS4, YWHAZ, YY1, ZBTB1, ZBTB17, ZBTB20, ZBTB35, ZBTB38, ZBTB48, ZC3H12A, ZEB1, ZEB2, ZFAT, ZFHX3, ZFP3, ZFP36L1, ZFP36L2, ZFP42, ZFP82, ZFPM1, ZFPM2, ZHX2, ZHX3, ZIC2, ZKSCAN5, ZMYM2, ZNF133, ZNF135, ZNF148, ZNF205, ZNF217, ZNF225, ZNF250, ZNF263, ZNF274, ZNF292, ZNF345, ZNF367, ZNF384, ZNF398, ZNF423, ZNF436, ZNF438, ZNF496, ZNF518B, ZNF521, ZNF605, ZNF616, ZNF622, ZNF623, ZNF629, ZNF639, ZNF641, ZNF655, ZNF668, ZNF696, ZNF750, ZNF83, ZNF836, ZNF92, ZSCAN18, ZSCAN22, ZXDC

Column: 12864_2016_3077_MOESM2_ESM.xlsx-Sheet_S5-Unnamed_124
Genes (697): AATF, ABT1, ADAM8, ADNP2, AEBP1, AKNA, AKT1, ALK, ALX3, ALX4, ANKRD42, APBB1, APEX1, ARHGEF2, ARID3A, ARID5A, ARID5B, ARNT2, ARRB1, ASCL1, ASCL2, ASPSCR1, ATF1, ATF3, ATF4, ATF7IP, ATG7, BACH1, BACH2, BARHL1, BARHL2, BARX1, BATF3, BAZ2A, BCL11B, BCL3, BCL6, BCLAF1, BCOR, BHLHE22, BMAL1, BMP7, BPTF, BRD3, BRD7, BRF1, BRF2, BSX, BTAF1, BUD31, CAMK1D, CAMK2A, CARD11, CARD14, CASZ1, CBFA2T3, CBL, CC2D1B, CCND1, CCND2, CCND3, CD40, CDCA7L, CDH1, CDK5, CDK9, CDX2, CDYL, CEBPA, CEBPB, CEBPD, CEBPG, CERS2, CERS4, CFLAR, CHD4, CLU, CMIP, COMMD6, COMMD7, CREB3L1, CREB3L4, CREB5, CREBBP, CREBRF, CREM, CRTC1, CRTC3, CRY1, CSF3, CSRNP1, CTBP1, CTDP1, CTNND1, CUX1, CYTL1, DAB2IP, DACT2, DAP, DBP, DBX1, DDX3X, DEAF1, DGKQ, DHX9, DIDO1, DLX1, DLX4, DMBX1, DMRT3, DMRTA2, DMRTB1, DOT1L, DPF1, DUSP26, DYNC2I1, DYRK2, E2F3, EBF1, EBF2, EBF3, EBF4, EGR1, EGR3, EGR4, ELF1, ELF2, ELK3, ELK4, ELOA, ELOB, EMX1, EMX2, EN1, EN2, ENC1, ENO1, EOMES, EP300, EPAS1, ERCC4, ESR2, ESRRA, ETHE1, ETS2, ETV4, ETV6, EVX1, EVX2, FLNA, FOS, FOSB, FOSL2, FOXA2, FOXB1, FOXB2, FOXC1, FOXD2, FOXD3, FOXD4L1, FOXE1, FOXF1, FOXF2, FOXG1, FOXJ1, FOXJ2, FOXK1, FOXK2, FOXL2, FOXN3, FOXO1, FOXO3, FOXO6, FOXP1, FOXP2, FOXP4, FOXQ1, GABPB1, GAS6, GAS7, GATA2, GATA3, GATA4, GATA5, GATA6, GBX1, GFI1, GFI1B, GLI1, GLI3, GLIS2, GLIS3, GPBP1L1, GRHL1, GSC, GSX1, GSX2, GTF2A1, GTF2H1, GTF2H5, GTF2IRD1, GTF3A, GTF3C1, HAND1, HAND2, HCFC1, HDAC2, HDAC4, HDAC5, HDAC7, HES1, HES2, HES3, HES4, HES5, HHEX, HIC1, HIF3A, HIVEP2, HLX, HMG20A, HMGA1, HMGA2, HMX1, HMX2, HNF1B, HNF4A, HNRNPD, HOXA1, HOXA11, HOXA6, HOXB13, HOXC4, HOXD1, HOXD10, HOXD4, HR, HSF4, HTT, ID1, ID2, ID3, IKBKB, IL10, INSM1, IRAK3, IRF1, IRF4, IRF5, IRF7, IRF8, IRF9, IRX1, IRX2, IRX3, IRX4, IRX5, IRX6, ISL1, ISL2, IWS1, JAZF1, JMY, JUN, JUNB, JUND, JUP, KAT2A, KAT2B, KAT5, KAT6A, KAT6B, KCTD1, KCTD15, KDM5B, KIRREL1, KLF10, KLF12, KLF13, KLF15, KLF16, KLF17, KLF2, KLF3, KLF4, KLF6, KLF9, LBX1, LBX2, LCOR, LDB1, LEF1, LHX1, LHX2, LHX3, LHX4, LHX5, LHX6, LHX8, LHX9, LMO4, LMX1B, LRP8, LZTS1, MACROH2A1, MAF, MAFA, MAFB, MAFF, MAFG, MAFK, MAP3K10, MAPK11, MAPK7, MAPK8, MAZ, MDFI, MECOM, MED13, MEF2C, MEF2D, MEIS1, MEIS2, METTL21A, MGA, MLLT10, MLXIPL, MMP14, MNT, MNX1, MRPL36, MSC, MSX1, MSX2, MTA1, MTA3, MTDH, MXI1, MYBBP1A, MYC, MYCN, MYOD1, MYPOP, MYT1, MYT1L, MZF1, NAB1, NAB2, NACC2, NCOA1, NCOA6, NEUROG1, NEUROG2, NEUROG3, NFAM1, NFAT5, NFATC1, NFATC2, NFATC4, NFE2, NFE2L1, NFE2L3, NFIA, NFIC, NFIL3, NFIX, NFKB2, NFKBID, NFYA, NHLH2, NKX1-1, NKX2-1, NKX2-2, NKX2-3, NKX2-4, NKX3-2, NKX6-2, NKX6-3, NLK, NOCT, NPAS2, NPAS4, NR1D2, NR1H2, NR2E1, NR2F2, NR2F6, NR3C1, NR3C2, NR4A1, NR4A2, NR4A3, NR5A1, NR6A1, NRF1, NTHL1, NTRK1, OCA2, OLIG2, OLIG3, ONECUT1, ONECUT2, ORAI1, OSR1, OTP, OTX2, OVOL1, OVOL2, PATZ1, PAX2, PAX3, PAX5, PAX6, PAX7, PAX9, PBX3, PBXIP1, PDGFC, PDLIM1, PDX1, PEG3, PER1, PHC2, PHF20, PHF8, PHOX2A, PIAS1, PIM1, PITX1, PITX2, PKNOX1, PKNOX2, PLAGL1, PLPP3, PMF1, POGZ, POLR1G, POLR2E, POLR2H, POU2F2, POU3F1, POU3F2, POU3F3, POU4F1, POU4F2, POU4F3, POU6F1, PPARA, PPARGC1B, PPP1R13L, PRCC, PRDM1, PRDM14, PRDM16, PRKAA1, PRKCA, PRKCB, PRKCD, PRKCE, PRKCZ, PRKD1, PRKD2, PRMT2, PROP1, PROX1, PRRX1, PSIP1, PSMA6, PTCH1, PTF1A, PTTG1IP, PURA, PUS1, PYDC1, RARA, RARG, RAX, RAX2, RB1, RBCK1, RBPJ, RCAN1, RCOR1, RCOR2, RELA, RELB, RELT, RERE, REST, RFX3, RGCC, RIPK4, RNF10, RNF19A, RNF31, RORC, RPS6KA1, RPS6KA4, RREB1, RUNX3, RXRA, SALL1, SALL3, SALL4, SATB2, SCAND3, SCARF1, SCMH1, SCRT1, SCRT2, SEBOX, SETD6, SHH, SIAH1, SIK1, SIM1, SIM2, SIN3A, SIRT6, SIX1, SIX2, SIX4, SIX5, SKOR1, SLC2A4RG, SMAD3, SMAD5, SMAD6, SMAD7, SMARCB1, SNAI1, SNAI2, SNAI3, SOHLH1, SOX1, SOX10, SOX11, SOX12, SOX13, SOX17, SOX21, SOX3, SOX30, SOX6, SOX8, SOX9, SP100, SP3, SP5, SP7, SPEN, SRCAP, SREBF1, SREBF2, SRF, ST18, STAT5B, SUMO1, TACC3, TADA2B, TAF4, TAF6L, TAL1, TARDBP, TBK1, TBR1, TBX1, TBX19, TBX2, TBX4, TBX5, TBX6, TBXT, TCEA2, TCF20, TCF21, TCF24, TCF25, TCF3, TCF7, TCF7L1, TCF7L2, TCFL5, TEAD1, TEAD2, TEAD3, TEAD4, TEF, TFAP2A, TFAP2B, TFAP2C, TFAP4, TFCP2L1, TFEB, TGFB1, TGFBR3, TGIF1, TICAM1, TLE1, TLE4, TLX3, TNFAIP3, TNFRSF11A, TNIP2, TRAF1, TRAF2, TRAF3, TRAF5, TRERF1, TRIB2, TRIM14, TRIM25, TRIM27, TRIM62, TRIM8, TSC22D1, TSC22D2, TSC22D3, TSC22D4, TSHZ2, TSHZ3, TULP4, TUT4, TWIST2, UBC, UBE2I, UBE2V1, UBTF, UNCX, URI1, USF2, VAV1, VAX1, VDR, VEGFA, VEZF1, VSX1, VSX2, WDR11, WNT1, WNT3A, WNT5A, WT1, WWP2, WWTR1, XRCC6, YAP1, YEATS4, YWHAZ, YY1, ZBTB16, ZBTB17, ZBTB25, ZBTB35, ZC3H12A, ZEB2, ZFHX3, ZFP36L1, ZFP36L2, ZFP82, ZFPM1, ZGPAT, ZHX2, ZIC5, ZKSCAN4, ZKSCAN5, ZMYM2, ZNF132, ZNF135, ZNF14, ZNF217, ZNF23, ZNF263, ZNF274, ZNF292, ZNF354C, ZNF367, ZNF398, ZNF423, ZNF429, ZNF438, ZNF446, ZNF467, ZNF496, ZNF521, ZNF606, ZNF623, ZNF629, ZNF665, ZNF668, ZNF696, ZNF7, ZNF71, ZNF750, ZNF789, ZSCAN18, ZXDC

Column: 12864_2016_3077_MOESM2_ESM.xlsx-Sheet_S5-Unnamed_125
Genes (853): ABRA, ABT1, ADAM8, ADNP, ADNP2, AHR, AHRR, AKNA, AKT1, ALX3, ALX4, AMH, ANKRD30B, ANXA3, APBB2, APEX1, AR, ARHGEF2, ARID3A, ARID3B, ARID5A, ARID5B, ARNT2, ARRB1, ARRB2, ARX, ASCL1, ASCL2, ASH1L, ASPSCR1, ATF1, ATF2, ATF4, ATMIN, ATOH8, BACH1, BACH2, BARHL1, BARHL2, BARX1, BARX2, BATF3, BAZ1B, BAZ2A, BCL10, BCL11B, BCL3, BCL6, BCLAF1, BCOR, BHLHA9, BHLHE22, BHLHE40, BHLHE41, BMAL1, BMP7, BMPR1A, BNC1, BPTF, BRD3, BRD7, BRF1, BRF2, BSX, BTG2, CACTIN, CAMK1D, CAMTA2, CARD11, CASZ1, CAVIN1, CBFA2T2, CBL, CC2D1B, CCND1, CCND2, CCND3, CD19, CD34, CD40, CDCA4, CDCA7, CDCA7L, CDH1, CDK2, CDK5, CDK9, CDKN2A, CDYL, CEBPA, CEBPB, CEBPD, CEBPG, CENPF, CERS2, CERS4, CFAP20, CHD4, CITED2, CLU, CMIP, CNBP, CNOT8, CREB3L1, CREB3L4, CREB5, CREBBP, CREBRF, CREM, CRTC1, CRY1, CSF3, CSNK2A2, CSRNP1, CTBP1, CTCF, CTDP1, CTNNB1, CTNNBIP1, CUX1, CYLD, DAB2IP, DACT2, DAP, DBP, DBX1, DDX3X, DEAF1, DEDD2, DGKQ, DIDO1, DLX1, DLX2, DLX3, DLX4, DLX6, DMBX1, DMRT1, DMRT2, DMRT3, DMRTA1, DMRTA2, DMRTB1, DMTF1, DOT1L, DPF1, DUXA, DYNC2I1, DYRK2, E2F3, E2F5, E2F8, EBF2, EBF3, EBF4, EEF1A1, EGR1, EGR3, EGR4, EIF2AK2, ELF2, ELK3, ELK4, ELOA, ELOB, EMX1, EMX2, EN1, EN2, ENDOG, ENO1, EOMES, EP300, EPAS1, ERG, ESRRA, ESRRB, ETHE1, ETS2, ETV2, ETV4, ETV5, ETV6, EVX1, EVX2, FLNA, FOS, FOSB, FOSL2, FOXA2, FOXA3, FOXB2, FOXC1, FOXD1, FOXD2, FOXD3, FOXE1, FOXE3, FOXF1, FOXF2, FOXG1, FOXI1, FOXI2, FOXJ1, FOXJ2, FOXJ3, FOXK1, FOXK2, FOXL1, FOXL2, FOXN3, FOXN4, FOXO1, FOXO3, FOXO6, FOXP1, FOXP2, FOXP4, FOXQ1, FOXR1, FZD2, GABPB1, GAS6, GATA2, GATA3, GATA4, GATA6, GATAD2A, GATAD2B, GBX1, GFI1, GLI1, GLI2, GLI3, GLI4, GLIS2, GLIS3, GPBP1L1, GPX3, GREM1, GRHL1, GRHL2, GRHL3, GSC, GSX1, GSX2, GTF2A1, GTF2H5, GTF2I, GTF2IRD1, GTF3A, HAND1, HAND2, HCLS1, HDAC11, HDAC4, HDAC5, HDAC7, HDAC9, HES1, HES2, HES3, HES4, HES5, HES6, HEY1, HEY2, HEYL, HHEX, HIC1, HIF3A, HIPK1, HIPK2, HIVEP1, HIVEP2, HLF, HLX, HMBOX1, HMG20A, HMGA1, HMGA2, HMGB1, HMGB2, HMOX1, HMX1, HMX2, HNF4A, HNRNPD, HNRNPK, HOXA11, HOXA2, HOXA3, HOXB13, HOXB4, HOXB5, HOXB7, HOXC13, HOXC4, HOXC8, HOXD4, HRAS, HSF1, HTT, ID1, ID2, ID3, IKBKB, IKZF4, IL10, IL1B, INSM1, IRAK3, IRF1, IRF2, IRF5, IRF7, IRF8, IRF9, IRX1, IRX3, IRX4, IRX5, ISL1, ISL2, IVNS1ABP, IWS1, JAZF1, JMY, JUN, JUNB, JUND, JUP, KAT2B, KAT5, KAT6B, KCTD1, KCTD15, KDM1A, KDM3A, KDM5B, KIF7, KIRREL1, KLF10, KLF11, KLF12, KLF13, KLF14, KLF15, KLF16, KLF2, KLF3, KLF4, KLF5, KLF6, KLF9, L3MBTL1, L3MBTL4, LBX1, LBX2, LCOR, LDB1, LEF1, LHX1, LHX2, LHX3, LHX4, LHX5, LHX9, LIF, LITAF, LMO4, LMX1B, LRP8, LZTR1, LZTS1, MACROH2A1, MAF, MAFA, MAFB, MAFG, MAFK, MALT1, MAMSTR, MAP3K10, MAPK11, MAPK14, MAPK3, MAPK8, MAVS, MAZ, MDFI, MDM2, MECOM, MED13, MEF2A, MEF2C, MEF2D, MEIS1, MEIS2, MEIS3, METTL21A, MKX, MLX, MMP14, MNT, MNX1, MRPL36, MSRB2, MSX1, MSX2, MTA1, MTA2, MTA3, MTDH, MXI1, MYB, MYBBP1A, MYC, MYCN, MYNN, MYOD1, MYT1, MYT1L, NAA15, NAB1, NAB2, NACC2, NCOA1, NCOA6, NEUROD1, NEUROD2, NEUROG1, NEUROG2, NFAM1, NFAT5, NFATC1, NFATC2, NFATC3, NFATC4, NFE2L1, NFE2L3, NFIA, NFIB, NFIC, NFIL3, NFIX, NFKB1, NFKB2, NFKBIA, NFKBID, NFKBIZ, NFX1, NFYA, NFYB, NHLH2, NKX1-1, NKX1-2, NKX2-2, NKX2-3, NKX3-1, NKX3-2, NKX6-1, NKX6-2, NKX6-3, NOBOX, NOCT, NOD2, NOTCH1, NPAS1, NPAS2, NPM1, NR1D1, NR1H2, NR2C2, NR2F1, NR2F2, NR2F6, NR3C1, NR3C2, NR4A1, NR4A2, NR4A3, NR5A1, NR5A2, NR6A1, NRF1, NTHL1, NTRK1, OCA2, OLIG1, OLIG2, ONECUT1, ONECUT3, OPTN, ORAI1, ORC6, OSR1, OTP, OTULIN, OTX1, OTX2, OVOL1, OVOL2, PARP10, PASD1, PATZ1, PAX2, PAX3, PAX5, PAX6, PAX7, PAX8, PBX2, PBX3, PBX4, PBXIP1, PCBD1, PDGFC, PDX1, PEG3, PER1, PER2, PHC2, PHF20, PHOX2A, PHTF2, PIAS1, PIAS4, PITX1, PITX2, PITX3, PKNOX1, PLAGL2, PMF1, POGZ, POLR1G, POLR2D, POLR2H, POU2F1, POU2F3, POU3F1, POU3F2, POU3F3, POU4F1, POU4F2, POU4F3, POU5F1B, POU6F1, PPARA, PPARD, PPARGC1B, PRCC, PRDM1, PRDM16, PRKCA, PRKCB, PRKCD, PRKCE, PRKCH, PRKCZ, PRKD2, PRMT2, PROX1, PRRX2, PSMA7, PTCH1, PTGIS, PTHLH, PTTG1IP, PUF60, PURA, PURB, PYDC1, RAB23, RAD23B, RAF1, RARA, RARG, RAX, RB1, RBFOX2, RBL1, RBL2, RBPJ, RCAN1, RCOR1, RCOR2, REL, RELB, RELT, RERE, REST, REXO4, RFX3, RFX4, RFX8, RGCC, RIPK1, RIPK2, RIPK4, RNF10, RPS6KA1, RPTOR, RREB1, RUNX1T1, RUNX3, RXRA, S100A9, SALL1, SALL3, SALL4, SATB2, SCARF1, SCGB3A1, SCMH1, SCRT1, SCRT2, SF1, SFRP5, SHH, SHOX2, SIAH1, SIGIRR, SIK1, SIM1, SIM2, SIN3A, SIRT6, SIVA1, SIX1, SIX2, SIX3, SIX4, SIX5, SKI, SKOR1, SLC2A4RG, SMAD3, SMAD6, SMAD7, SMARCA4, SMARCA5, SMO, SNAI1, SNAI2, SNAI3, SNAPC1, SOST, SOX1, SOX10, SOX11, SOX12, SOX13, SOX14, SOX15, SOX17, SOX2, SOX21, SOX4, SOX8, SOX9, SP1, SP100, SP110, SP3, SP4, SP8, SPDEF, SPEN, SPHK1, SPIB, SRCAP, SREBF1, SREBF2, SRF, STAT6, STRN3, SUFU, SUPT3H, SUPT4H1, TAB2, TACC1, TADA2A, TAF12, TAF1B, TAF4, TAF6L, TAL1, TBK1, TBL1X, TBPL1, TBPL2, TBX1, TBX15, TBX18, TBX2, TBX20, TBX3, TBX4, TBX6, TBXT, TCF12, TCF15, TCF20, TCF24, TCF25, TCF3, TCF4, TCF7, TCF7L1, TCF7L2, TCFL5, TEAD1, TEAD2, TEAD3, TEAD4, TEF, TFAP2A, TFAP2B, TFAP2C, TFAP2E, TFAP4, TFCP2L1, TFDP1, TFE3, TFEB, TGFB1, TGIF1, THBS1, THRB, TICAM1, TLE1, TLE4, TLR9, TLX1, TLX3, TNFAIP3, TNFRSF11A, TNFRSF4, TNFSF11, TNIP2, TONSL, TP73, TRADD, TRAF1, TRAF2, TRAF3, TRAF5, TRERF1, TRIB1, TRIB2, TRIM13, TRIM14, TRIM25, TRIM26, TRIM27, TRIM31, TRIM32, TRIM38, TRIM62, TRIM8, TRPS1, TSC22D2, TSC22D4, TSHZ2, TSHZ3, TWIST1, TWIST2, UBC, UBE2I, UBE2V1, UBP1, UBTF, UNCX, URI1, USF1, USF2, USP7, VAV1, VAX1, VDR, VEGFA, VENTX, VEZF1, VSX1, VSX2, WDR11, WFS1, WNT1, WNT3A, WNT5A, WWOX, WWTR1, XBP1, XPO1, YAP1, YBX1, YWHAZ, ZBTB16, ZBTB17, ZBTB20, ZBTB25, ZBTB35, ZBTB38, ZC3H12A, ZEB1, ZEB2, ZFHX3, ZFP36L1, ZFP36L2, ZFP82, ZFPM1, ZHX1, ZHX2, ZHX3, ZIC2, ZKSCAN1, ZKSCAN5, ZMYM2, ZNF14, ZNF148, ZNF205, ZNF217, ZNF225, ZNF232, ZNF263, ZNF267, ZNF274, ZNF302, ZNF354C, ZNF367, ZNF384, ZNF396, ZNF398, ZNF423, ZNF438, ZNF445, ZNF496, ZNF518B, ZNF606, ZNF623, ZNF629, ZNF668, ZNF7, ZNF750, ZNF770, ZNF789, ZNF90, ZNF92, ZSCAN18, ZSCAN20, ZSCAN22, ZXDC

Column: 12864_2016_3077_MOESM2_ESM.xlsx-Sheet_S5-Unnamed_126
Genes (397): ABRA, ABT1, ACOD1, ADAM8, ADNP, ADNP2, AFF1, AFF4, AGTR2, AHR, AIM2, AKNA, ALX1, APEX1, ARID3B, ARID5B, ATF1, ATF4, ATF7IP, BACH1, BACH2, BAZ2A, BCL10, BCL3, BCL6, BHLHE40, BMAL1, BMAL2, BRD3, BTG2, CAMK1D, CAMK1G, CARD11, CASK, CASZ1, CCND1, CCND2, CCND3, CD19, CD36, CDCA4, CDH1, CDK9, CDYL, CEBPB, CEBPD, CERS2, CFLAR, CITED4, CLOCK, CMIP, CNOT7, CREB1, CREB3L1, CREB3L4, CREB5, CREBBP, CREBRF, CREG1, CREM, CRY1, CSRNP1, CTCF, CTDP1, CTNNB1, CTNNBIP1, DAP, DBP, DBX1, DDX3X, DHX9, DLX2, DOT1L, EEF1A1, EGR1, EHF, ELF2, ELF3, ELK3, ELK4, ENC1, ENO1, EPAS1, ERCC4, ERG, ESR1, ETS1, ETS2, ETV1, ETV3, ETV4, ETV6, EVX1, EYA2, EYA3, FAM170A, FOS, FOSB, FOSL2, FOXC1, FOXE1, FOXF2, FOXK2, FOXL1, FOXN2, FOXO3, FOXP1, FOXQ1, GABPB1, GATA3, GLI1, GLIS3, GPBP1, GPBP1L1, GREM1, GRHL2, GRHL3, GSK3B, GTF2A1, GTF2F2, GTF2H1, GTF2IRD1, GTF3C2, HCFC1, HDAC1, HDAC9, HES1, HES2, HES4, HEY1, HIC1, HIF3A, HIVEP2, HLF, HMGA2, HMOX1, HNRNPD, HOXA1, HOXA13, HOXA4, HOXA6, HOXB1, HOXB13, HOXD10, HTT, ID1, ID3, IRAK2, IRF1, IRF2, IRF5, IRF7, IRF9, IRX4, IRX5, IVNS1ABP, IWS1, JUN, JUNB, JUND, JUP, KAT5, KCTD1, KDM3A, KDM5B, KLF10, KLF11, KLF13, KLF14, KLF3, KLF4, KLF5, KLF6, KLF9, LBX2, LCOR, LHX1, LMO4, MAF, MAFB, MAFF, MAFG, MAFK, MALT1, MAP3K13, MAPK10, MAPK11, MAPK8, MAPKAPK3, MAZ, MECOM, MED30, MEF2D, MEIS2, MET, MID1, MLLT10, MLX, MMP14, MNT, MRTFA, MSRB2, MSX1, MSX2, MTDH, MXI1, MYC, MYCN, MYNN, NFATC4, NFE2L1, NFE2L3, NFIA, NFIB, NFIC, NFIL3, NFIX, NFKB1, NFKB2, NFKBIA, NFKBIZ, NFYC, NOCT, NOD2, NPAS2, NR2F2, NR2F6, NR3C1, NR4A2, NR4A3, NR6A1, ONECUT3, ORAI1, OSR1, PAX3, PBX1, PBX4, PDGFC, PDLIM1, PELI1, PER1, PER2, PFDN1, PHC2, PHF20, PITX1, PLPP3, PMF1, POLR1G, POU1F1, POU3F2, POU5F1B, PPARA, PPARD, PPARGC1A, PRCC, PRDM1, PRKAA1, PRKCA, PRKCQ, PRKD2, PRMT2, PRNP, PTCH1, PTHLH, PTTG1IP, PURA, RARG, RBFOX2, REL, RELA, RELB, RERE, RFX8, RGCC, RIPK1, RIPK2, RIPK4, RORC, RPS6KA4, RREB1, RXRA, S100A9, SATB2, SCARF1, SGK1, SIK1, SIM1, SIN3A, SIRT1, SIX5, SKOR1, SLC2A4RG, SMAD2, SMAD6, SMAD7, SNAI2, SNAI3, SOX12, SOX15, SOX2, SOX21, SOX4, SOX9, SP3, SP8, SPDEF, SPEN, SREBF1, SRF, STK4, SUB1, SUPT3H, TAF12, TAF1B, TARDBP, TBK1, TBPL1, TBX3, TCF25, TEAD1, TEAD3, TEF, TFAM, TFAP2A, TFAP4, TFB1M, TFCP2, TFCP2L1, TFE3, TFEB, TGFB1, TGIF1, THBS1, THRB, TICAM1, TLE1, TLR9, TNFAIP3, TNFSF18, TP63, TRADD, TRAF1, TRAF2, TRERF1, TRIB1, TRIM25, TRIM27, TRIM31, TRIM32, TRIM34, TRIM38, TRIM62, TRIM8, TULP4, TUT4, UBC, UBE2I, UBE2V1, UBP1, UBTF, VEGFA, WDR11, WNT5A, WWP2, YAP1, YBX1, YEATS4, YWHAZ, YY1, ZBTB1, ZBTB35, ZBTB38, ZBTB48, ZC3H12A, ZFAT, ZFHX3, ZFP36L1, ZFP36L2, ZGPAT, ZHX2, ZIC2, ZKSCAN5, ZMYND8, ZNF223, ZNF274, ZNF367, ZNF398, ZNF518B, ZNF628, ZNF668, ZNF675, ZNF696, ZNF750, ZNF770, ZNF782, ZSCAN22

Column: 12864_2016_3077_MOESM2_ESM.xlsx-Sheet_S5-Unnamed_127
Genes (896): ABT1, ADAM8, ADNP, ADNP2, AEBP1, AFF1, AFF4, AHR, AHRR, AKNA, AKT1, ALK, ALX3, ALX4, AMH, ANHX, ANXA3, APBB1, APBB2, APEX1, ARHGEF2, ARID3A, ARID4A, ARID5A, ARID5B, ARRB1, ARX, ASCL2, ASH1L, ASPSCR1, ATF1, ATF3, ATF4, ATF7IP, ATG7, ATOH8, BACH1, BARHL1, BARHL2, BARX1, BATF3, BAZ1B, BAZ2A, BBS2, BCL11B, BCL3, BCL6, BCLAF1, BCOR, BHLHE40, BHLHE41, BMAL1, BMPR1A, BNC1, BNC2, BPTF, BRD3, BRD7, BRF1, BRF2, BTAF1, BTG2, BUD31, CAMK1, CAMK1D, CASZ1, CAVIN1, CBX5, CC2D1B, CCND1, CCND2, CCND3, CD19, CD34, CD40, CDCA4, CDCA7L, CDK5, CDK9, CDKN2A, CDX2, CDYL, CEBPA, CEBPB, CEBPD, CEBPE, CEBPG, CENPF, CERS2, CERS4, CFLAR, CHD4, CITED2, CLOCK, CLU, CMIP, CNBP, CNOT7, CNOT8, COMMD6, CREB3, CREB3L1, CREB5, CREBBP, CREBRF, CREM, CRTC1, CRTC2, CRTC3, CRY1, CRY2, CSNK2A2, CSNK2B, CSRNP1, CTBP1, CTDP1, CUX1, CYLD, DAB2IP, DACT1, DACT2, DAP, DBP, DBX1, DDX3X, DEAF1, DEDD2, DGKQ, DHX9, DIDO1, DLX1, DLX2, DLX3, DLX4, DMBX1, DMRT3, DMRTA2, DMRTB1, DOT1L, DPF1, DRG1, DRGX, DROSHA, DYNC2I1, DYRK2, E2F3, E2F7, E2F8, EBF1, EBF2, EBF3, EBF4, EDEM2, EEF1A1, EGR1, EGR3, EGR4, ELF1, ELF2, ELF3, ELF4, ELK1, ELK3, ELK4, ELOA, ELOB, EMX1, EMX2, EN1, EN2, ENO1, EOMES, EP300, EPAS1, ERCC2, ERG, ESR2, ETHE1, ETS1, ETS2, ETV2, ETV3, ETV3L, ETV4, ETV5, ETV6, EVX1, EVX2, EYA2, EZH2, FHL2, FLNA, FOS, FOSB, FOSL2, FOXB2, FOXC1, FOXC2, FOXD1, FOXD2, FOXD3, FOXE1, FOXF1, FOXF2, FOXG1, FOXH1, FOXI2, FOXJ1, FOXJ2, FOXK1, FOXK2, FOXL1, FOXL2, FOXN3, FOXO1, FOXO3, FOXO6, FOXP1, FOXP2, FOXP4, FOXQ1, FOXS1, FZD1, FZD2, GABPB1, GAS6, GAS7, GATA2, GATA3, GATA4, GATA5, GATA6, GATAD2A, GBX1, GBX2, GFI1, GFI1B, GLI1, GLI2, GLI3, GLI4, GLIS2, GLIS3, GPBP1, GPBP1L1, GPX3, GREM1, GSC, GSK3B, GSX2, GTF2A1, GTF2F2, GTF2H1, GTF2H5, GTF2I, GTF2IRD1, GTF3C1, HAND1, HAND2, HCFC1, HDAC11, HDAC7, HES1, HES2, HES3, HES4, HES6, HES7, HEY2, HEYL, HHEX, HIC1, HIF3A, HIPK2, HIVEP1, HIVEP2, HIVEP3, HLF, HLX, HMBOX1, HMG20A, HMGA1, HMGA2, HMGB1, HMGB2, HMOX1, HMX1, HMX3, HNF1B, HNF4G, HNRNPD, HNRNPK, HOXA1, HOXA11, HOXA2, HOXA3, HOXA4, HOXA9, HOXB1, HOXB13, HOXB2, HOXB4, HOXB7, HOXB9, HOXC12, HOXC13, HOXC4, HOXC9, HOXD1, HOXD11, HOXD3, HOXD4, HR, HRAS, HSF1, HTT, ID1, ID2, ID3, IKBKB, IL16, IL6, INS, INSM1, IRAK1, IRAK3, IRF1, IRF2, IRF4, IRF7, IRF8, IRF9, IRX1, IRX2, IRX3, IRX4, IRX5, IRX6, ISL1, ISL2, IVNS1ABP, IWS1, JAK2, JAZF1, JDP2, JMY, JUN, JUNB, JUND, JUP, KAT2A, KAT2B, KAT5, KAT6A, KAT6B, KCTD1, KCTD15, KDM3A, KDM5B, KIF7, KIRREL1, KIT, KLF10, KLF11, KLF12, KLF13, KLF15, KLF16, KLF2, KLF4, KLF5, KLF6, KLF9, KRAS, L3MBTL1, LBX1, LCOR, LDB1, LEF1, LHX1, LHX2, LHX3, LHX4, LHX5, LHX6, LHX9, LIF, LITAF, LMO4, LMX1B, LRP8, LZTS1, MACROH2A1, MAD2L2, MAF, MAFA, MAFB, MAFF, MAFG, MAFK, MALT1, MAMSTR, MAP3K13, MAPK11, MAPK14, MAPK3, MAPK7, MAPK8, MAPK9, MAVS, MAX, MAZ, MDM2, MECOM, MECP2, MED13, MED24, MEF2A, MEF2C, MEF2D, MEIS1, MEIS2, MEIS3, MET, MGA, MIXL1, MLX, MLXIPL, MMP14, MNT, MNX1, MORF4L1, MORF4L2, MRPL36, MSL3, MSX1, MSX2, MTA1, MTA2, MTA3, MTDH, MTF2, MXI1, MYB, MYBBP1A, MYC, MYPOP, MYT1, MZF1, NAB2, NACC2, NCOA1, NCOA6, NCOR1, NEUROD1, NEUROD2, NEUROG2, NEUROG3, NF1, NFAM1, NFAT5, NFATC1, NFATC2, NFATC3, NFATC4, NFE2L1, NFE2L3, NFIA, NFIB, NFIC, NFIL3, NFIX, NFKB1, NFKB2, NFKBIA, NFKBID, NFKBIE, NFX1, NFYA, NGF, NHLH2, NKX1-1, NKX2-1, NKX2-2, NKX2-3, NKX2-5, NKX3-1, NKX3-2, NKX6-1, NKX6-2, NKX6-3, NLK, NOBOX, NOCT, NOTCH1, NPAS1, NPAS2, NPM1, NR1H2, NR2C1, NR2E1, NR2F1, NR2F2, NR2F6, NR3C1, NR3C2, NR4A1, NR4A2, NR4A3, NR5A1, NR5A2, NR6A1, NRF1, NTHL1, NTRK1, OCA2, OLIG2, ONECUT1, ONECUT2, ONECUT3, ORAI1, ORC6, OSR1, OTX1, OTX2, OVOL1, PARP1, PARP10, PATZ1, PAX2, PAX3, PAX5, PAX6, PAX7, PAX8, PAX9, PBX3, PCBD1, PDLIM1, PDX1, PEG3, PELP1, PER1, PER2, PFDN4, PHC2, PHF1, PHF20, PHOX2A, PHTF2, PIAS4, PIM1, PKNOX1, PKNOX2, PLAGL1, PLAGL2, PLPP3, PMF1, POGZ, POLR1G, POLR2D, POLR2E, POU2F2, POU3F1, POU3F2, POU3F3, POU4F1, POU4F2, POU4F3, PPARA, PPARD, PPARGC1B, PPP1R13L, PRCC, PRDM1, PRDM16, PRDM2, PRKAA1, PRKCA, PRKCB, PRKCD, PRKCE, PRKD1, PRKD2, PRMT2, PRNP, PROX1, PRRX1, PRRX2, PSIP1, PSMA7, PSMD9, PTCH1, PTEN, PTGIS, PTHLH, PTTG1IP, PUF60, PUS1, PYDC1, RAD23B, RARA, RARG, RASSF1, RB1, RBCK1, RBFOX2, RBPJ, RCAN1, RCOR1, RCOR2, REL, RELA, RELB, RELT, RERE, REST, RFX1, RFX4, RFX8, RGCC, RIPK1, RIPK4, RNF10, RNF31, RNF4, RORA, RPS6KA1, RPS6KA5, RPTOR, RREB1, RUNX1T1, RUNX3, RXRA, SALL1, SALL3, SATB2, SCAND1, SCARF1, SCMH1, SCRT1, SETD6, SF1, SFRP5, SHH, SIAH1, SIK1, SIM1, SIM2, SIN3A, SIRT1, SIRT6, SIVA1, SIX1, SIX2, SIX3, SIX4, SIX5, SKI, SKOR1, SLC2A4RG, SMAD1, SMAD2, SMAD3, SMAD4, SMAD5, SMAD6, SMAD7, SMAD9, SMARCA4, SMARCA5, SNAI1, SNAI2, SNAI3, SND1, SOST, SOX1, SOX10, SOX11, SOX12, SOX13, SOX14, SOX15, SOX17, SOX21, SOX4, SOX8, SOX9, SP1, SP3, SP7, SP8, SPEN, SPHK1, SRA1, SRCAP, SREBF1, SREBF2, SRF, STAT5A, STAT6, STK4, SUB1, SUMO1, SUPT3H, SUPT4H1, TAB1, TAB2, TACC1, TADA2A, TADA2B, TAF4, TAF6L, TAF9, TAL1, TBK1, TBL1X, TBPL1, TBX1, TBX15, TBX18, TBX2, TBX20, TBX3, TBX4, TBX5, TCEA2, TCF12, TCF15, TCF20, TCF21, TCF25, TCF3, TCF4, TCF7, TCF7L1, TCF7L2, TCFL5, TEAD1, TEAD2, TEAD3, TEAD4, TEF, TFAP2A, TFAP2B, TFAP2C, TFAP2E, TFAP4, TFB1M, TFCP2L1, TFE3, TFEB, TGFB1, TGIF1, TGIF2, THBS1, TICAM1, TLE1, TLE4, TLR9, TLX1, TLX2, TLX3, TNFAIP3, TNFRSF10A, TNFRSF11A, TNFRSF4, TNFSF18, TNIP2, TONSL, TP53, TP73, TRAF1, TRAF2, TRAF3, TRAF5, TRERF1, TRIB1, TRIB2, TRIM14, TRIM25, TRIM27, TRIM28, TRIM31, TRIM32, TRIM62, TRIM8, TSC22D2, TSC22D3, TSC22D4, TSHZ1, TSHZ3, TWIST1, TWIST2, UBC, UBE2I, UBE2V1, UBR5, UBTF, UNCX, URI1, USF2, USP7, VAV1, VAX1, VAX2, VDR, VEGFA, VEZF1, VSX2, WFS1, WNT1, WNT2, WNT3A, WNT5A, WT1, WWP2, WWTR1, XBP1, XPO1, YAP1, YBX1, YWHAZ, YY1, ZBTB1, ZBTB16, ZBTB17, ZBTB20, ZBTB35, ZBTB38, ZBTB48, ZC3H12A, ZEB1, ZEB2, ZFHX3, ZFHX4, ZFP36L1, ZFP36L2, ZFP37, ZFP82, ZFP90, ZFPM1, ZFPM2, ZHX2, ZHX3, ZIC1, ZIC2, ZIC3, ZIC5, ZKSCAN4, ZMYND8, ZNF12, ZNF140, ZNF18, ZNF205, ZNF217, ZNF23, ZNF232, ZNF263, ZNF274, ZNF280D, ZNF292, ZNF302, ZNF311, ZNF367, ZNF394, ZNF396, ZNF423, ZNF436, ZNF438, ZNF446, ZNF449, ZNF467, ZNF496, ZNF518B, ZNF521, ZNF605, ZNF611, ZNF616, ZNF623, ZNF628, ZNF629, ZNF639, ZNF668, ZNF696, ZNF7, ZNF750, ZNF770, ZNF789, ZNF83, ZNF836, ZSCAN18, ZSCAN20, ZSCAN22, ZSCAN5C, ZXDC

Column: 12864_2016_3077_MOESM2_ESM.xlsx-Sheet_S5-Unnamed_128
Genes (401): ABRA, ABT1, ADAM8, ADNP2, AFF4, AHR, AHRR, AIM2, AKNA, AKT1, ALX4, APBB2, APEX1, AR, ARHGEF2, ARID3A, ARID5A, ARID5B, ARRB1, ASH1L, ASPSCR1, ATF7IP, ATG7, ATOH8, BACH2, BAZ2A, BCL10, BCL3, BCL6, BCLAF1, BCOR, BHLHE40, BHLHE41, BIRC2, BMAL1, BMP7, BMPR1A, BNC2, CAMK1G, CCND1, CCND3, CD40, CDCA4, CDCA7L, CDK5, CDKN2A, CEBPB, CEBPD, CERS2, CFLAR, CHD4, CITED2, CLOCK, CMIP, CMKLR1, CNOT7, CNOT8, CREB3L1, CREB5, CREM, CRY1, CSF3, CSRNP1, CTDP1, CTNNB1, DBP, DBX1, DDR2, DDX3X, DEAF1, DHX9, DLX2, DMRT1, DMRTB1, DYRK2, E2F1, E2F3, EEF1A1, EGR3, EHF, ELF1, ELF2, ELF4, ELK3, EN1, ENO1, ENPP2, EPAS1, ERCC4, ESRRA, ETS1, ETS2, ETV1, ETV2, ETV4, ETV6, FBXW7, FOS, FOSB, FOSL1, FOSL2, FOXA2, FOXE1, FOXF1, FOXF2, FOXJ2, FOXK2, FOXL1, FOXO3, FOXP1, FOXS1, GABPB1, GATA2, GATA3, GATAD2A, GBX2, GLI1, GLI2, GLI3, GLIS3, GPBP1, GPBP1L1, GREM1, GRHL2, GTF2A1, GTF2B, GTF2H5, GTF2IRD1, GTF3C1, HAND2, HCFC1, HDAC4, HDAC9, HES1, HEY1, HIC1, HIF3A, HIVEP1, HIVEP2, HIVEP3, HMGA2, HOXA3, HOXA4, HOXB1, HOXB2, HOXB7, HOXC9, HTT, ICAM1, ID1, ID2, IKBKB, IKBKG, IL1B, IL6, IRAG1, IRF1, IRX1, IRX3, IRX5, IWS1, JUN, JUNB, JUND, KAT2B, KAT5, KAT6A, KAT6B, KCTD15, KIRREL1, KLF10, KLF12, KLF13, KLF14, KLF15, KLF16, KLF6, KLF7, KLF9, LBX2, LCOR, LDB1, LIF, LMO2, LMO4, LZTS1, MACROH2A1, MAF, MAFB, MAFF, MAFG, MAFK, MALT1, MAMSTR, MAPK7, MAVS, MAX, MAZ, MBD1, MED14, MEF2D, MET, MKKS, MMP14, MNT, MORF4L1, MORF4L2, MRPL36, MSC, MSX2, MTDH, MYBL2, MYNN, NEUROD1, NFATC2, NFATC3, NFATC4, NFE2L2, NFE2L3, NFIB, NFIL3, NFKB1, NFKB2, NFKBIE, NFX1, NFYA, NGF, NOCT, NOD2, NPAS1, NPAS2, NR1D1, NR2C1, NR2F1, NR2F6, NR4A2, NR4A3, NR6A1, ORAI1, PATZ1, PAX3, PAX6, PAX8, PCGF2, PER1, PER2, PHC2, PHF20, PIDD1, PKNOX1, PLPP3, PMF1, POLR2A, POU5F2, PPARA, PPARD, PPARGC1B, PPP1R13L, PRCC, PRDM1, PRKCA, PRKCD, PRKCH, PRMT2, PRNP, PTCH1, PTGIS, PTTG1, PTTG1IP, RAB23, RAF1, RARA, RARG, RB1CC1, RBPJ, RCOR1, RCOR2, RELB, RFX8, RIPK4, RREB1, RUNX3, SALL1, SALL4, SATB2, SDCBP, SIK1, SIM1, SIN3A, SIRT1, SIX1, SIX2, SKOR1, SMAD3, SMAD6, SMAD7, SNAI2, SNAPC2, SOX11, SOX12, SOX15, SOX9, SP3, SP7, SPEN, SRCAP, STAT6, STK4, SUB1, SUPT3H, TAB2, TACC1, TACC3, TADA2A, TAF12, TAF6L, TAX1BP1, TBL1X, TBPL1, TBX18, TBX2, TBX3, TCEA2, TCF25, TCF4, TCFL5, TEAD1, TEAD2, TEF, TFAM, TFAP2C, TFAP4, TFE3, TFEB, TGFB1, TGIF1, TGIF2, THBS1, TICAM1, TLE1, TLR4, TLR9, TNFAIP3, TNFSF18, TNFSF4, TP63, TRADD, TRAF2, TRAF3, TRAF6, TRERF1, TRIB1, TRIB2, TRIM25, TRIM27, TRIM62, TRIM8, TSC22D2, TTC8, TULP4, TWIST1, UBC, UBE2V1, UBR5, USF2, VEGFA, VEZF1, VSX1, WNT5A, WWTR1, XPC, XRCC5, YAP1, YEATS4, YWHAZ, YY1, ZBTB1, ZBTB35, ZBTB38, ZC3H12A, ZEB1, ZEB2, ZFHX3, ZFP36L1, ZFP36L2, ZFPM1, ZKSCAN5, ZMYND8, ZNF217, ZNF274, ZNF292, ZNF302, ZNF384, ZNF438, ZNF521, ZNF628, ZNF668, ZNF696, ZNF789, ZNF83, ZSCAN22
